Gene lists read by software from the paper's tables and supplementary files (Rummagene). Names were converted to human gene symbols, whatever the organism studied; row order is not kept.

Genes (8): CYP3A5 CYP3A4 CYP2C19 SLCO1B1 CYP2D6 CYP2C9 TPMT VKORC1
Column: CTS-18-e70154-s003.pdf-0-Gene

Paper: PMC11805805
